Paper: PMC5952157
Gene lists read by software from the paper's tables and supplementary files (Rummagene). Names were converted to human gene symbols, whatever the organism studied; row order is not kept.

Column: JVI.00425-18_zjv011183573sd2.xlsx-Sheet1-Unnamed_2
Caption: Supplemental material
Genes (30): ATP2A2 PNN ANKFY1 DNAJA3 DNAJA2 DDX20 XPOT SERPINH1 YTHDF2 FANCI HAX1 RNH1 BAG2 AKAP8L EMD IRS4 AIFM1 SEC16A ATAD3A ATP5F1C PPP6R3 WDR6 UBTF UBR5 CNP S100A10 SLC3A2 IMPDH2 EIF3D AKAP11
